Paper: PMC13489951 (part 3 of 9)
Source: Rummagene, which extracts columns of genes from supplementary tables. Genes are given as human symbols even where the study used another organism, and not in the table's order.

Column: 41586_2026_10703_MOESM3_ESM.xlsx-ST9-Unnamed_21
Genes (1451): ABCA13, ABCA4, ABCA8, ABCB5, ABCC4, ABCE1, ABI2, ABLIM1, ABLIM3, ABTB2, ACAA2, ACAD10, ACKR2, ACO1, ACOT11, ACSBG1, ACTL7B, ADAM8, ADAMTS1, ADAMTS20, ADAMTS3, ADAMTS5, ADCY5, ADCY7, ADCY8, ADGRA3, ADGRB3, ADGRF1, ADGRF4, ADGRL4, ADGRV1, ADTRP, AFF1, AGMO, AGTR1, AHR, AIFM2, AIG1, AIMP1, AIPL1, AK2, AKR1E2, AKT1, ALDH1L1, ALDH2, ALG10, ALG10B, ALKAL1, ALPP, AMER3, ANK3, ANKRD7, ANKS1A, ANO2, ANO5, AP1S3, APBA1, APBA2, APC, APCDD1L, APELA, APLNR, APOBEC3A, APOBEC3H, AQP8, AQP9, ARHGAP20, ARHGAP21, ARHGAP22, ARHGAP24, ARHGAP27, ARHGAP42, ARHGEF28, ARHGEF3, ARID5B, ARL15, ARL5A, ARPP21, ARSB, ARSI, ARSJ, ASB1, ASB14, ASB4, ASCC3, ASIC1, ASPH, ASTN2, ATF1, ATL2, ATOH8, ATP12A, ATP2A2, ATP2A3, ATP6V0D2, ATP8B1, ATPAF2, ATXN7L3B, AUTS2, AVEN, AVPR1A, B3GALNT1, B3GALT1, B3GAT2, B4GALT6, BACH1, BACH2, BANK1, BARHL2, BARX2, BCAR3, BCAS4, BCHE, BCKDHB, BCL2, BCL2L11, BCL9, BCR, BDKRB2, BEND5, BHLHE22, BICC1, BIN1, BIN3, BIRC6, BMF, BMP2, BMP3, BMP6, BMPER, BMPR1B, BMPR2, BNC1, BNIP3L, BOC, BPGM, BPNT2, BRD7, BRINP2, BTBD7, BTBD8, BTF3L4, BTRC, C11orf87, C12orf76, C15orf62, C16orf54, C16orf95, C19orf84, C1GALT1, C1QTNF3, C1QTNF7, C1S, C1orf105, C1orf162, C20orf144, C2orf72, C2orf76, C5orf58, C6orf141, C6orf15, CA13, CAB39, CABCOCO1, CACHD1, CACNA1C, CACNA2D1, CADM1, CALCOCO2, CALM2, CAPZA3, CARD16, CASP2, CASQ2, CAT, CAV2, CAVIN2, CBFB, CC2D2A, CCBE1, CCDC102B, CCDC174, CCDC179, CCDC198, CCDC3, CCDC6, CCDC88C, CCDC93, CCL22, CCNG1, CCNG2, CCR2, CCSER2, CD180, CD2, CD226, CD247, CD2AP, CD37, CD5L, CD79B, CD86, CDC14C, CDC42EP2, CDC42EP3, CDCA7L, CDH13, CDH17, CDH2, CDH5, CDH6, CDK14, CDK15, CDK6, CDKAL1, CDKN2B, CDKN3, CDRT15, CDS2, CDV3, CEACAM5, CEBPA, CENPV, CEP170, CEP57L1, CERS6, CFAP20DC, CFAP299, CFAP61, CFAP95, CFTR, CGA, CHD1, CHGB, CHML, CHODL, CHRM3, CHRM5, CHRNA1, CHST11, CHSY3, CIMIP2B, CIMIP4, CLASP1, CLCN6, CLDN10, CLDN17, CLDN8, CLEC3A, CLIC4, CLNK, CMTM3, CNIH1, CNOT1, CNTN1, CNTN5, CNTNAP4, CNTNAP5, COL12A1, COL21A1, COL25A1, COL28A1, COL4A4, COL8A1, COLEC10, COLEC12, COX18, COXFA4, CPA1, CPAP, CPB1, CPB2, CPD, CPEB3, CPED1, CPLANE2, CPNE8, CPO, CR1L, CRCP, CREB5, CRHBP, CRPPA, CRTAM, CRTAP, CRY1, CSMD1, CSMD3, CSRNP3, CST3, CSTA, CSTB, CTAGE1, CTDP1, CTNNA2, CTNND2, CTSO, CTTNBP2, CTXN3, CUL2, CUX1, CXADR, CXCL11, CXCL12, CXCL13, CXCL8, CXCR4, CYB561, CYB5B, CYB5R2, CYP26B1, CYP26C1, CYP2A6, CYP7B1, CYRIA, CYRIB, CYTL1, DAAM1, DACH1, DACT1, DAOA, DBI, DCBLD2, DCHS2, DCLK2, DCN, DCSTAMP, DCUN1D5, DDAH1, DDX10, DDX25, DDX52, DEFB1, DEFB112, DEXI, DGKD, DGKG, DGKI, DHFR2, DHTKD1, DIRAS2, DLC1, DLG1, DLG2, DLG5, DLGAP1, DLX5, DLX6, DMAC1, DNAH8, DNAJA2, DNAJB6, DNAJC1, DNAJC19, DNAJC6, DNMT3B, DOCK2, DOCK4, DPH6, DPP10, DPP4, DPPA2, DPT, DPY19L2, DPYSL3, DRC1, DRC11L, DRD1, DSC1, DSC2, DSC3, DSEL, DSG1, DSG4, DST, DTNA, DTNB, DTNBP1, DUSP10, DUSP6, DYNC1I1, DYNLRB1, DYSF, EBLN2, ECHDC2, EDIL3, EDN1, EDNRA, EEA1, EED, EFCC1, EFEMP1, EFHC1, EGFR, EGLN3, EGR3, EHBP1, EHD3, EIF3M, ELAC2, ELAVL1, ELOVL6, EMB, EMC4, EML6, EMP1, EMX2, ENG, EP400, EPG5, EPHA4, EPHA7, EPHB1, EQTN, ERG, ERH, ERI1, ERMP1, ERN1, ESD, ESR1, ETAA1, ETS1, ETV5, ETV6, EVA1A, EVL, EWSR1, EXOC2, EXOC6B, EYA1, EYA4, EZH2, F3, FABP12, FABP5, FAF2, FAIM2, FAM107B, FAM110B, FAM114A2, FAM117B, FAM168A, FAM170A, FAM171A1, FAM174A, FAM174B, FAM20B, FAM241A, FAM47E, FANCC, FAR2, FARSB, FAT3, FBN2, FBXL17, FBXL3, FBXO32, FBXO33, FBXO5, FCER1A, FDX1, FERD3L, FERMT1, FERMT2, FEZF1, FGD2, FGD4, FGF10, FGFBP1, FGGY, FH, FHIP1A, FHIP2A, FLNB, FMN1, FMNL2, FN1, FOXC1, FOXD4, FOXN2, FOXN3, FRYL, FSTL4, FTO, FZD1, FZD7, G3BP1, GAB2, GABARAPL2, GABRG1, GALNT10, GALNT17, GALNT5, GALNT6, GALNTL6, GAS2, GATA4, GATB, GATD3, GBA3, GBE1, GCM1, GCNT3, GCOM1, GDPD5, GFPT2, GGACT, GGT1, GHITM, GJA1, GJC3, GLCCI1, GLP1R, GLRB, GMDS, GNA14, GNAQ, GNAS, GNPDA1, GNPDA2, GNRHR, GNS, GOLGA5, GOLGA8B, GOT2, GPC6, GPD2, GPR12, GPR146, GPR151, GPR161, GPR25, GPR68, GPR88, GPRC6A, GPRIN3, GRAMD2A, GRAMD4, GRB10, GRB14, GRHL2, GRIN2A, GRK3, GRM1, GRXCR1, GSE1, GSTA4, GTF2A1L, GTF3C5, GTF3C6, GUCY1A1, GYPC, GZMB, HACD2, HACD3, HACE1, HAPLN1, HAS2, HDAC4, HEATR5B, HEBP2, HEG1, HERC2, HEXIM2, HHAT, HHIP, HIBADH, HINT3, HK2, HMBOX1, HMGCS2, HNRNPL, HNRNPLL, HOPX, HOXA1, HOXA10, HOXB13, HOXB4, HOXB9, HPS3, HPSE, HRH4, HS3ST1, HS3ST4, HS6ST3, HSD17B7, HSF2, HTATIP2, HTR1B, HTR2A, HTRA1, ICA1, IDI1, IDO2, IFFO2, IFI44L, IFIT1B, IFNAR1, IFNK, IFT80, IGFBP5, IGSF10, IL12A, IL17D, IL20RA, IL23R, IL33, IL36A, IL7, IL9, IMPG1, IMPG2, INHBA, INO80C, INSIG1, INSIG2, INSM1, INTS4, INVS, IPO8, IQCJ-SCHIP1, IQSEC3, IRX3, IRX5, ISCA2, ITFG1, ITGA2, ITGA4, ITGA6, ITGA8, ITGA9, ITGAL, ITGAV, ITGB2, ITPR2, ITPRID1, JADE1, JARID2, JCAD, JPH2, KANK1, KANK4, KAT2B, KATNIP, KAZN, KCMF1, KCNAB1, KCNC2, KCNE4, KCNF1, KCNH1, KCNH8, KCNJ3, KCNJ6, KCNK5, KCNMB2, KCNQ2, KCNT1, KCNU1, KCTD12, KCTD16, KCTD3, KDM2A, KDM6B, KHDRBS3, KIAA0040, KIAA1217, KIAA1328, KIAA1958, KIF4B, KIF5C, KITLG, KLF10, KLF13, KLF5, KLF6, KLHDC10, KLHL32, KLHL42, KMT5A, KPNA7, KRR1, KRT80, KSR1, LAMC2, LAPTM5, LARP6, LARS2, LCORL, LDAH, LEPROT, LGR5, LHCGR, LIF, LIFR, LIG3, LIN7A, LINS1, LIPC, LMAN1, LMNTD1, LNX2, LPAR3, LPP, LPXN, LRATD1, LRCH3, LRIG1, LRIG3, LRMDA, LRP5, LRRC32, LRRC40, LRRC43, LRRC4C, LRRC55, LRRC66, LRRC7, LRRC74A, LRRC74B, LRRC8C, LRRCC1, LRRTM1, LSM6, LSP1, LTBP1, LUM, LURAP1L, LYPD6, LYPD6B, LYRM9, LYZL1, MACROD2, MAF, MAGEF1, MAL, MAMDC2, MAN1A2, MAP2, MAP3K1, MAP3K14, MAP3K7, MAP7, MAPK8IP1, MARCO, MARK3, MAS1L, MASP1, MAST2, MAST4, MAT2B, MATN3, MBL2, MDGA2, ME1, MECOM, MED13, MED13L, MED30, MEF2C, MEGF10, MEGF9, MEI4, MELK, MEOX1, MEPE, MET, METTL21C, METTL24, MEX3B, MEX3C, MFAP3L, MFSD1, MGAT4C, MGST2, MICAL2, MICALL2, MLXIPL, MMD, MME, MMP16, MON1B, MPHOSPH6, MPND, MPZ, MRAS, MRPL35, MRPS27, MRPS6, MRTFB, MS4A5, MS4A6A, MS4A7, MSI2, MSL2, MTCL1, MTG1, MTMR2, MTMR7, MTMR9, MTNR1B, MTRR, MTUS2, MTX2, MXI1, MYB, MYCBP2, MYO10, MYO3A, MYO5A, MYO6, MYOZ2, MYZAP, N4BP3, NAA35, NAALADL2, NAB1, NAV2, NAV3, NBEA, NCALD, NCAM2, NCOA2, NCR2, NDNF, NDST4, NDUFC1, NECTIN1, NEDD4L, NEDD9, NEFM, NEIL3, NEK10, NETO1, NEURL1, NEUROD6, NHLRC3, NIBAN1, NKAIN2, NKX2-3, NKX6-1, NMB, NME2, NMUR2, NOAZFP, NOCT, NOS1, NOS2, NPAS3, NPHP4, NPIPA8, NPNT, NPR3, NPTN, NR1D1, NR3C1, NRCAM, NRP2, NRXN1, NRXN3, NSD1, NSMCE2, NT5DC3, NTF3, NTN4, NTRK2, NUAK1, NUBPL, NUDT7, NUP210, NUTM2D, NXN, OAS2, OAZ2, OCLN, ODAD2, OLFM3, OLFML3, OPCML, OPRM1, OR4K17, OR52E2, OR5H6, OR6B1, OR6C68, ORC5, OSBP, OSBPL5, OTOL1, OXGR1, OXNAD1, P2RX7, P2RY1, PABPC4L, PADI3, PALD1, PALLD, PAM, PAMR1, PANX1, PAPPA2, PARD3, PARM1, PAWR, PCBD1, PCDH15, PCDH18, PCDH7, PCED1B, PCGF3, PCSK5, PDC, PDCD6IP, PDCL, PDE3A, PDE4B, PDE4D, PDE7B, PDE9A, PDGFC, PDGFD, PDGFRL, PDIK1L, PDLIM5, PDS5B, PDZD2, PDZD8, PDZRN4, PELI2, PEX14, PEX5, PFKP, PGBD2, PGF, PGK2, PHACTR1, PHF14, PHKG1, PHLPP1, PHTF2, PHYH, PHYHIPL, PICALM, PID1, PIEZO2, PIK3CB, PIK3R1, PIM1, PIP5K1C, PIRT, PJA2, PKHD1, PKIA, PKN2, PKNOX1, PLA2G4A, PLCB1, PLCB4, PLCZ1, PLPP1, PLPPR3, PLS1, PLXNC1, PMAIP1, PMVK, PNMA2, PNOC, PNP, PODXL, POLR3B, POSTN, POTEE, POU2F1, PPARGC1A, PPCDC, PPP1R14D, PPP1R3A, PPP1R3C, PPP2CA, PPP2R3A, PRDM1, PRDM13, PRDM14, PRDM6, PREP, PREX1, PRIMA1, PRKAR1B, PRKAR2B, PRKCI, PRKD2, PRL, PRLR, PROX2, PRR16, PRR5L, PRR9, PRRX1, PRUNE2, PSD3, PTBP2, PTCHD4, PTEN, PTGFR, PTGIS, PTGR3, PTH1R, PTPN4, PTPRD, PTPRR, PTTG1IP, PTTG2, PURG, QRFPR, RAB25, RAB44, RAB5IF, RAB7A, RAB8A, RAD54L2, RAF1, RAI14, RALGAPA2, RALGPS2, RALYL, RAP1GAP, RAP2A, RAPGEF4, RAPGEF6, RASA3, RASD2, RASGRP3, RASSF3, RASSF9, RBFOX2, RBM33, RBM44, RBM5, RBMXL2, RBPJ, RBPJL, RCAN2, RCN1, RCOR1, RDH10, RDH14, REEP3, REG3G, REL, RFC1, RFLNB, RGMB, RGS10, RGS3, RGS8, RHAG, RHBDF2, RHOH, RIN2, RIOK2, RIPOR2, RNASE12, RNF114, RNF2, RNF212, RNF43, ROBO1, ROBO2, RPH3AL, RPL22L1, RPRD1B, RPUSD4, RRAGC, RRAS2, RREB1, RSAD2, RSL24D1, RSPO2, RTKN2, RUFY3, RUNX2, RUSC2, RUVBL1, RXFP1, RXRG, RYR3, S100A10, SAMD12, SAMD4A, SAMD5, SAMD9, SAXO1, SBF2, SBSPON, SC5D, SCARA3, SCEL, SCG2, SCHIP1, SCN10A, SCN2A, SCN7A, SCN8A, SCRG1, SCYL3, SDC3, SDCBP, SDHAF3, SDR9C7, SEC24B, SEC61G, SELENOI, SELENON, SELENOP, SEM1, SEMA3A, SEMA3C, SEMA3D, SEMA3E, SEMA4A, SEMA6D, SERP2, SERPINB5, SERPIND1, SESN1, SESN3, SETMAR, SEZ6L, SFMBT2, SFRP2, SGK1, SGMS2, SGPP2, SH2D4B, SH3BGR, SH3GL3, SH3RF2, SH3TC1, SH3TC2, SHANK2, SHISA2, SHLD1, SHQ1, SHTN1, SIGLEC9, SIM1, SIRPB2, SIX1, SLC15A4, SLC16A7, SLC16A9, SLC20A1, SLC24A3, SLC24A5, SLC25A12, SLC25A13, SLC25A28, SLC25A46, SLC26A5, SLC29A4, SLC2A12, SLC2A13, SLC2A5, SLC30A8, SLC35D4, SLC35F3, SLC35G1, SLC35G4, SLC38A12, SLC38A6, SLC38A9, SLC39A10, SLC39A12, SLC39A8, SLC40A1, SLC45A3, SLC45A4, SLC6A15, SLC6A3, SLC6A5, SLC7A2, SLC8A1, SLCO1A2, SLCO4A1, SLCO5A1, SLIT2, SLITRK1, SLX4IP, SMCO4, SMIM21, SMLR1, SNCAIP, SND1, SNRNP48, SNRPE, SNTB1, SNX16, SNX29, SOCS1, SOCS3, SOCS5, SOD3, SORCS1, SOWAHC, SOX5, SOX6, SOX9, SP140L, SP2, SP4, SP8, SPATA18, SPATA31D1, SPDYA, SPON1, SPPL2A, SPTLC2, SRP19, SRSF6, SSBP2, SSH2, SSPN, SSR3, SST, ST18, ST3GAL4, ST6GAL1, ST6GALNAC1, ST8SIA2, ST8SIA6, STAB1, STAC, STAT1, STAT4, STC1, STIM2, STK31, STMN2, STOX2, STT3A, STUM, STXBP4, STXBP6, SUCLG1, SYBU, SYNDIG1, SYT1, SYT10, SYT4, TAAR1, TACC1, TARP, TARS3, TAS2R1, TASP1, TAX1BP1, TBC1D1, TBC1D16, TBC1D2, TBC1D2B, TBC1D5, TBC1D8, TBC1D9B, TCERG1L, TCF4, TEKTL1, TERF1, TES, TET2, TFAP2B, TFB2M, TFCP2L1, TGFB3, TGFBR2, TGM2, THADA, THSD7B, TIMM21, TIMM23, TLE1, TLE3, TLE4, TLK1, TLR4, TLX1, TM2D1, TM4SF18, TMED3, TMEM106C, TMEM131L, TMEM132B, TMEM150C, TMEM160, TMEM163, TMEM17, TMEM178A, TMEM200A, TMEM212, TMEM254, TMEM260, TMEM45A, TMEM64, TMEM92, TMEM94, TMIGD1, TMPRSS2, TMPRSS3, TMPRSS6, TMTC2, TNF, TNFAIP2, TNFAIP8, TNFRSF11B, TNFRSF19, TNFSF11, TNFSF4, TNFSF8, TNIP2, TNR, TNRC6B, TNS2, TNS3, TOB1, TOP3A, TP53INP1, TP63, TPBG, TPK1, TPPP3, TRAF2, TRAF3, TRAF3IP3, TRANK1, TRAT1, TRHR, TRIM24, TRIM33, TRIM54, TRIM68, TRIM9, TRPA1, TRPV2, TRUB1, TSHZ2, TSHZ3, TSLP, TSN, TSPAN12, TSPAN3, TTC13, TTC14, TTC21A, TTC29, TTC39B, TTLL7, TWIST2, TXK, TXLNB, TXNDC16, TXNDC5, TXNL1, UBD, UBE2E1, UBE2E2, UBE2Q2, UGGT1, UGP2, UGT2B11, UGT2B28, UGT3A2, UIMC1, ULBP3, ULK1, UNC13C, UNC5A, UQCC1, URI1, USP1, USP15, USP44, USP54, USP6NL, USP7, UTP23, UTP25, UTRN, VAMP3, VANGL1, VCAM1, VEGFC, VEPH1, VIPR2, VNN2, VPS13C, VPS13D, VRK2, VWA3B, VWA8, VWF, WASHC4, WBP2, WDPCP, WDR36, WDR45B, WDR75, WFDC10A, WFDC3, WHRN, WLS, WNT16, WNT6, WSCD1, WT1, WWOX, XKR8, XRCC4, YWHAQ, ZBED3, ZBTB16, ZBTB18, ZBTB20, ZC3H12C, ZC3HAV1L, ZFAND3, ZFHX4, ZFP64, ZFPM2, ZFR, ZFR2, ZFYVE27, ZFYVE28, ZHX2, ZNF133, ZNF311, ZNF385B, ZNF396, ZNF407, ZNF429, ZNF431, ZNF440, ZNF485, ZNF518B, ZNF521, ZNF536, ZNF580, ZNF593, ZNF608, ZNF804A, ZNF860, ZUP1

Column: 41586_2026_10703_MOESM3_ESM.xlsx-ST9-Unnamed_27
Genes (1486): AADAT, AAGAB, AAMDC, ABCA13, ABCC2, ABCC6, ABCD3, ABHD2, ABHD4, ABI1, ABI3BP, ABR, ACAD10, ACO1, ACOT11, ACOX2, ACP3, ACP7, ACSL3, ACSM6, ACTL7B, ACTR2, ACTRT2, ACVR1, ADAM20, ADAM22, ADAM23, ADAM30, ADAMTS12, ADAMTS15, ADAMTS20, ADAMTS5, ADAMTS7, ADCK1, ADCY1, ADCY2, ADGRF1, ADGRF4, ADGRL2, ADGRL3, ADISSP, ADK, ADO, ADORA2B, ADPGK, ADRA1D, ADRA2A, ADRB1, ADRB2, ADTRP, AEBP2, AFF1, AFG1L, AGA, AGMO, AGTR1, AHR, AIM2, AK5, AKIRIN2, ALCAM, ALDH1A1, ALX1, AMN, ANAPC4, ANGPT1, ANKDD1B, ANKRD7, ANKS1B, ANO3, ANO5, ANO6, ANXA4, AOC1, AP2B1, AP4S1, APBA2, APLF, APLNR, APLP2, APOBEC1, AQP8, AQP9, ARHGAP15, ARHGAP22, ARHGEF16, ARHGEF26, ARHGEF38, ARID1B, ARID5B, ARL4A, ARL4C, ARL5A, ARL8B, ARMC3, ASAP2, ASCC3, ASIC5, ASPHD1, ASRGL1, ATAD2B, ATG4C, ATP10A, ATP2A2, ATP5MC3, ATP5PF, ATP5PO, ATP6V0A4, ATP6V1F, ATXN7L1, AVPR1A, B3GALT1, B3GLCT, B3GNT6, BACH2, BAHCC1, BAMBI, BANF2, BARX2, BATF3, BAZ1B, BBS12, BBS9, BCAS2, BCAT1, BCDIN3D, BCHE, BCKDHB, BCL11A, BCL2, BCL6, BCL7A, BCLAF1, BDNF, BDP1, BEND3, BEND6, BHLHA15, BHLHE40, BICD2, BIRC6, BLZF1, BMP2, BMPER, BMPR1B, BNC2, BPNT2, BRAF, BRD4, BRINP2, BST1, BTBD3, BTG3, C10orf105, C11orf24, C16orf78, C1QL2, C1orf105, C1orf21, C20orf203, C2orf69, C2orf92, C3orf52, C3orf80, C4BPB, C4orf51, C5orf22, C6orf132, C6orf141, C7orf33, C9orf152, C9orf57, CAAP1, CAB39L, CABCOCO1, CABLES1, CABP7, CACNA2D3, CACNG1, CACNG4, CADM2, CALCOCO1, CALD1, CALM1, CALN1, CAMK1D, CAMK1G, CAMK2B, CAMSAP1, CAPN14, CAPN3, CAPN8, CAPSL, CAPZA2, CASD1, CASS4, CAT, CATSPER4, CBLB, CBR1, CCBE1, CCDC102B, CCDC125, CCDC149, CCDC152, CCDC170, CCDC179, CCDC185, CCDC196, CCDC3, CCDC30, CCDC42, CCDC50, CCDC54, CCDC63, CCDC81, CCDC91, CCL22, CCN6, CCNA1, CCND2, CCNG2, CCSER1, CCSER2, CD101, CD164, CD180, CD2, CD27, CD28, CD36, CD46, CD53, CDC42EP3, CDH18, CDH19, CDH2, CDH22, CDH26, CDH8, CDH9, CDK1, CDK14, CDK15, CDK20, CDK5RAP2, CDK5RAP3, CDK6, CDKAL1, CDKN3, CDPF1, CDRT15, CDRT4, CDV3, CEMIP2, CENPL, CENPW, CEP128, CEP135, CEP295NL, CEP63, CEP95, CFAP418, CFAP61, CFAP90, CFH, CHCHD3, CHD6, CHDH, CHERP, CHIC2, CHMP6, CHODL, CHRM2, CHRM3, CHST2, CHSY1, CHSY3, CILP, CIMIP2B, CIMIP6, CIROZ, CLDN14, CLDN3, CLDN5, CLEC16A, CLEC1A, CLEC4C, CLEC6A, CLIC5, CLINT1, CLIP2, CLIP4, CLK1, CLNK, CLPB, CLVS1, CMAS, CMC1, CMIP, CMKLR1, CMSS1, CNDP2, CNEP1R1, CNIH1, CNKSR3, CNOT4, CNPY1, CNR2, CNTN1, CNTN5, CNTNAP4, COBL, COL12A1, COL21A1, COL23A1, COPS4, COX11, COX7A2L, COX7B2, COXFA4, CP, CPA6, CPAP, CPLANE2, CPM, CPNE8, CPO, CRB1, CRBN, CREBL2, CRIM1, CRIPT, CRP, CRTAP, CRTC3, CSGALNACT1, CSNK1G3, CSRP3, CST7, CSTPP1, CTNND2, CTSD, CTSL, CTTN, CTXN3, CTXND1, CUL2, CUTC, CUX1, CWF19L2, CXCL1, CXCR6, CYP11A1, CYP4F3, CYP7B1, CYP8B1, CYRIA, DAB1, DAB2IP, DACH1, DACT1, DAGLA, DAOA, DAP, DAPK1, DCAF4L2, DCK, DCLRE1C, DCSTAMP, DCTD, DDX11, DDX47, DDX52, DEFB1, DEGS2, DHFR2, DHX15, DIS3L2, DKK2, DLG2, DLGAP1, DLX1, DLX6, DMBX1, DMRTB1, DNAJC1, DNAJC3, DNAJC6, DNMT3L, DOCK1, DOCK10, DOCK3, DOCK4, DOCK9, DOHH, DOK6, DPF1, DPH3, DPP4, DPPA2, DPY19L2, DPYSL3, DRC1, DSC1, DSG4, DSN1, DST, DTNB, DTNBP1, DUSP10, DYNC2I1, DYNLRB2, DYRK1A, DYSF, DYTN, E2F5, E2F7, EBF1, EBPL, ECM2, ECT2, EDDM3B, EDIL3, EDNRA, EFCAB11, EFCAB6, EFCAB9, EFNA5, EGF, EGLN3, EHF, EIF2D, EIF3J, EIF4E3, EIF4H, ELAPOR1, ELL, EMB, ENPP5, EOMES, EP400, EPAS1, EPC2, EPHA3, EPHA4, EPS8L3, EPYC, EQTN, ERG, ERI1, ESD, ESF1, ETAA1, ETS1, ETV1, ETV6, EXOC1, EXOC5, EXOSC7, EXT1, EYA4, EYS, EZH2, FAF2, FAM107B, FAM124B, FAM133B, FAM13C, FAM178B, FAM184B, FAM193B, FAM47E, FAM81A, FAR2, FBN1, FBXL14, FBXO33, FBXO34, FBXO8, FBXW7, FCGR2A, FCRL5, FDFT1, FEZ2, FGD4, FGF12, FGFBP1, FGFR2, FHDC1, FHIP2A, FHOD3, FIBCD1, FLNB, FNDC3A, FNDC9, FOLR3, FOXC1, FOXP1, FOXP2, FPR3, FRMD3, FRMPD2, FSCB, FSHR, FZD1, G2E3, G3BP1, GABRA2, GABRG1, GABRR1, GADD45A, GALNT10, GALNT2, GALNT6, GALNT7, GALNTL6, GAS2L3, GBA3, GBE1, GCKR, GDF10, GDF7, GFRA3, GHITM, GHR, GHSR, GIMD1, GJA1, GLCCI1, GLI2, GLI3, GLIPR2, GLT8D1, GMCL2, GMDS, GNA12, GNAQ, GNRH1, GOLIM4, GP6, GPCPD1, GPIHBP1, GPLD1, GPM6A, GPR12, GPR149, GPR151, GPR17, GPR21, GPR22, GPR39, GPR88, GPRC5B, GRB10, GRHL2, GRIA4, GRIFIN, GRIP1, GRM1, GRM4, GSE1, GSPT1, GTF2A1L, GTF2E2, GTF2IRD1, GTF3C1, GTF3C5, GTF3C6, GTSF1, GUCY1A1, GYPC, HACD1, HAPLN1, HCN4, HDAC9, HDGFL1, HECA, HECTD2, HEG1, HERC2, HERC6, HIF1A, HINT1, HIP1, HIPK2, HNRNPC, HNRNPL, HNRNPM, HOXA10, HOXA7, HOXA9, HOXB2, HOXB3, HOXB5, HOXB8, HOXB9, HPGD, HPN, HRH4, HS3ST1, HS3ST3A1, HS6ST1, HSD17B12, HSD17B4, HSPA5, HTATIP2, HTR7, ICA1L, IDH2, IFI44L, IFNA5, IFNAR1, IFNL4, IFRD1, IGFBP7, IGSF9B, IKBIP, IL12A, IL1RAP, IL20RB, IL2RA, IL34, IMMP2L, IMPA2, INHBA, INHBC, INPP4B, INSIG2, INSM1, INSR, INSYN2A, INSYN2B, IPMK, IPO5, IPO8, IQSEC1, IQUB, IRF2, IRS1, IRX3, IRX5, IRX6, ISM1, ITGA6, ITGA9, ITGAD, ITGB6, ITPR2, ITSN2, JADE1, JAML, JARID2, JCAD, KAT2B, KAZN, KCNC4, KCNE4, KCNH8, KCNIP4, KCNK16, KCNK5, KCNK9, KCNMA1, KCNMB2, KCNN2, KCNQ5, KCNRG, KCNU1, KCTD10, KCTD12, KCTD16, KCTD3, KDM4C, KDR, KIAA1217, KIF16B, KIF26B, KIF4B, KIF5C, KIT, KITLG, KIZ, KLF2, KLF4, KLF5, KLF6, KLF7, KLHL14, KLHL26, KLHL31, KLHL42, KLHL8, KLHL9, KPNA6, KRR1, KRT17, KY, KYNU, LAMA1, LAMA3, LAMB1, LANCL1, LCORL, LDHD, LGALS14, LGI2, LGMN, LGR5, LGSN, LHCGR, LHFPL6, LHX2, LIG3, LIMCH1, LIMK1, LIMS1, LIMS2, LIN28B, LINGO2, LIPN, LIX1, LMNB1, LMO7, LPIN2, LPXN, LRBA, LRFN5, LRIG1, LRIG3, LRMDA, LRP1B, LRP2, LRP5, LRRC17, LRRC20, LRRC30, LRRC61, LRRC66, LRRC7, LRRC70, LRRC8D, LRRCC1, LRRN1, LRTM1, LRTM2, LTBP1, LUM, LY6H, LYPD6B, LYRM1, MAB21L2, MACC1, MACROH2A1, MAF, MAGEF1, MAL, MALL, MAML3, MAN1A1, MANBA, MAP10, MAP2, MAP3K14, MAP3K6, MAP3K7, MAP7, MAPKAP1, MARCO, MAST2, MATCAP2, MAVS, MAX, MBD2, MBL2, MBOAT1, MCEE, MCF2L2, MCTP2, MDGA2, ME1, MED13, MED18, MED28, MEIS1, MEP1A, MEP1B, MEST, METTL15, METTL24, MFHAS1, MGAT4C, MGAT5, MICAL2, MICU3, MINPP1, MLXIPL, MME, MN1, MOCS2, MOGAT1, MORC1, MPEG1, MPHOSPH6, MPHOSPH8, MPPED2, MRGPRD, MRPL15, MRPS23, MSGN1, MSI2, MSL3B, MSX2, MTA3, MTDH, MTERF1, MTMR9, MTNR1B, MTOR, MTPN, MTR, MTRFR, MTX2, MUC22, MYB, MYH15, MYLIP, MYO5A, MYO6, MYOZ2, MYRFL, MYT1L, NAA20, NAA35, NAALADL2, NANS, NAPG, NBAS, NBEAL1, NCEH1, NCOA2, NCOR2, NCR2, NDFIP1, NDST4, NEBL, NEGR1, NEIL3, NEK6, NFATC1, NFIL3, NFKB1, NFRKB, NHLRC2, NKAIN2, NKD1, NKX2-3, NMBR, NOBOX, NOC4L, NOVA1, NOX4, NPAS3, NPTX2, NPY, NR1H4, NR1I2, NR2E3, NR2F2, NR5A2, NRDE2, NRG4, NRIP1, NRP1, NRSN1, NRTN, NRXN1, NRXN3, NSMAF, NT5E, NTRK2, NUB1, NUDT12, NUP153, NUP42, NUTM2D, OAZ2, OCLN, OCM, OGFRL1, OLAH, OLFM3, OLFML2B, OPA1, OPTC, OR11G2, OR2T8, OR4K13, OR4K17, OR5P2, OR6C4, OR8G5, ORC5, ORM1, OSBPL2, OSTC, OTOL1, OTULINL, OXR1, P2RY1, P3H2, PABPC1, PABPC4L, PAK2, PALM2AKAP2, PANX3, PAQR8, PARN, PARP16, PARVG, PBRM1, PBX3, PCBD1, PCDH10, PCDH18, PCDH7, PCTP, PDCD1LG2, PDE1C, PDE3A, PDE3B, PDE4B, PDE4D, PDE7B, PDHA2, PDK2, PDLIM1, PDZRN4, PEAK1, PF4, PFKP, PGCKA1, PHACTR1, PHF14, PHF21B, PHIP, PHTF2, PHYKPL, PIGU, PIK3C3, PIK3CB, PIM1, PIMREG, PIP4K2A, PITPNM2, PITX2, PJA2, PKIA, PKIB, PKP4, PLA2G4A, PLAT, PLAU, PLCB1, PLCB4, PLCZ1, PLEK, PLEK2, PLEKHB2, PLPP3, PLPPR4, PLXDC2, PLXNC1, PMCH, PMFBP1, PNRC2, POFUT2, POLR3B, POMGNT2, POSTN, POU1F1, POU2F1, POU4F1, POU5F2, PPDPFL, PPFIA2, PPIF, PPP1CB, PPP1R12A, PPP1R14C, PPP1R1C, PPP1R9A, PPP2R3A, PPP2R5C, PRAG1, PRDM1, PRDM16, PRDM6, PRELID3A, PREX1, PRG3, PRICKLE1, PRICKLE2, PRKAG2, PRKAR1A, PROK2, PROX1, PRPF18, PRPF40A, PRR11, PRR16, PRR18, PRRC1, PRSS12, PSAT1, PSMD7, PSMG1, PSPC1, PTGFR, PTGIS, PTGR3, PTGS2, PTH2R, PTHLH, PTN, PTPN14, PTPRA, PTPRD, PTPRM, PTPRO, PTPRT, PXN, PYGB, PYGL, QDPR, QPCT, QPRT, RAB11FIP4, RAB14, RAB18, RAB27B, RAB3GAP1, RAB43, RAB4A, RAD21L1, RAD23B, RAD51AP2, RAD54L2, RAG2, RALGAPA2, RALYL, RAP1GDS1, RAPGEF1, RAPGEF6, RARB, RASA2, RASEF, RASGRP3, RASL11B, RASSF6, RASSF9, RBFOX2, RBM19, RBM33, RBMS2, RBSN, RDH14, REG1B, REG3G, RFC3, RFPL4B, RGL1, RGMB, RGS18, RGS3, RGS6, RHAG, RIOK2, RIPK4, RIPOR2, RLBP1, RMND5B, RNF111, RNF112, RNF2, RNF220, RNF24, ROR1, RPH3A, RPLP1, RPN1, RPS23, RPS6KA5, RRBP1, RREB1, RRM1, RSPO2, RSPO3, RSRC1, RTKN2, RTN1, RTN4, RUFY1, RUMY3, RUNX1, RUNX2, RWDD3, RWDD4, RXFP1, RXRA, RYBP, SAMD13, SAMD5, SAMTOR, SATB2, SAXO1, SC5D, SCAF8, SCARA3, SCEL, SCHIP1, SCN2A, SCRT2, SCTR, SDR9C7, SEC16B, SEC61G, SECISBP2, SEL1L3, SELENOP, SEMA3A, SEMA3C, SEMA3D, SEMA6D, SENP6, SERBP1, SERP2, SERPIND1, SERPINH1, SERPINI2, SERTAD2, SERTM1, SESN1, SESN3, SETD2, SFMBT2, SFRP2, SGMS2, SGSM2, SH2D6, SH3BP4, SH3BP5L, SHB, SHH, SHISAL2A, SHQ1, SIGLEC14, SIM1, SIT1, SKA1, SKAP2, SKIDA1, SKOR1, SLC10A2, SLC12A2, SLC12A7, SLC14A1, SLC16A10, SLC16A7, SLC16A9, SLC25A13, SLC25A28, SLC25A37, SLC25A46, SLC26A7, SLC28A3, SLC2A1, SLC2A12, SLC2A13, SLC2A14, SLC2A2, SLC2A8, SLC2A9, SLC30A5, SLC30A8, SLC38A6, SLC39A10, SLC40A1, SLC45A2, SLC45A4, SLC4A4, SLC52A3, SLC6A13, SLC6A15, SLC6A2, SLC6A4, SLC7A11, SLC7A8, SLC8A1, SLCO1B3, SLCO2B1, SLCO3A1, SLCO4C1, SLIT2, SLITRK1, SLX9, SMAD6, SMAD9, SMAGP, SMARCA2, SMIM21, SMIM23, SMNDC1, SMURF1, SMYD3, SNAPC3, SNRPE, SNRPN, SNTB1, SNTB2, SNURF, SNX10, SNX16, SNX29, SNX6, SOCS1, SORBS1, SORCS1, SP3, SPACA1, SPAG17, SPAG6, SPAG9, SPATA16, SPATA31C2, SPATA31D1, SPEF2, SPIDR, SPINK2, SPMIP3, SPMIP7, SPNS2, SPOCK1, SPOCK3, SPOPL, SPPL2A, SPRY2, SPTLC2, SPX, SRPK1, SRSF5, SRSF6, SSBP2, SSBP3, SSPN, SSR1, SSTR1, ST8SIA1, STARD13, STC1, STIM2, STK24, STOML3, STON2, STPG2, STPG4, STXBP4, SULF2, SVIL, SVIP, SVOPL, SYBU, SYN3, SYT10, SYT6, TAAR1, TACR1, TAF2, TAFA2, TAL2, TARS1, TAS2R60, TASP1, TBC1D1, TBC1D14, TBC1D23, TBC1D5, TBC1D7, TBC1D9B, TBCEL, TCF12, TCF4, TCP11, TDP1, TDRD3, TDRD6, TEK, TEKTL1, TENT2, TENT5A, TET2, TEX30, TEX47, TFAP2B, TFCP2L1, TFDP2, TFEC, TGFA, TGFBR2, THEMIS, THSD7B, THUMPD1, TIMM23, TIMP3, TIPARP, TLE1, TLE5, TLK1, TLL1, TLX3, TM2D3, TMEFF2, TMEM117, TMEM121, TMEM135, TMEM178A, TMEM182, TMEM217, TMEM242, TMEM266, TMEM45B, TMEM52, TMEM53, TMEM59, TMEM94, TMOD1, TMPRSS11D, TMPRSS15, TMTC2, TMTC3, TNFRSF19, TNIK, TNIP3, TNKS, TNNI2, TNP1, TNR, TNRC18, TOM1L1, TOP1, TOP2B, TOPAZ1, TOX, TP53INP1, TP63, TPCN1, TPK1, TRH, TRHR, TRIB1, TRIM10, TRIM15, TRIM2, TRIM24, TRIM29, TRIM38, TRIM44, TRIM68, TRIM69, TRIP6, TRMT61A, TRPC4, TRPC7, TRPM3, TRPS1, TSEN2, TSHZ2, TSHZ3, TSLIG3A, TSLP, TSN, TSPAN33, TSPAN5, TSPAN8, TSPYL4, TTC21A, TTC34, TTC39B, TTR, TUBGCP5, TUG1, TWIST2, TWSG1, TXLNB, TXNL1, UBAC1, UBE2E2, UBN2, UBP1, UCK2, UCN3, UGT1A6, UGT2B10, UNC5C, UNC80, UPP2, USE1, USP1, USP25, USP46, USP54, USP7, UST, UTP6, UTRN, UXS1, VAMP3, VAV3, VEGFC, VIPR2, VIT, VPS13B, VPS13C, VPS37C, VPS45, VPS4A, VPS53, VRK1, VRK2, VSTM4, VTA1, WASHC3, WBP1L, WDPCP, WDR36, WDR72, WHAMM, WIF1, WNT16, WNT2B, WT1, WWOX, XIRP2, YTHDC2, YTHDF2, YTHDF3, YWHAZ, ZBTB17, ZBTB20, ZBTB44, ZC3H12C, ZC3H7A, ZC3HAV1, ZDHHC14, ZDHHC7, ZFAND3, ZFAND6, ZFHX3, ZFHX4, ZFP36L1, ZFP90, ZFPM2, ZG16B, ZKSCAN1, ZMAT4, ZNF107, ZNF133, ZNF217, ZNF280D, ZNF396, ZNF423, ZNF474, ZNF493, ZNF608, ZNF621, ZNF626, ZNF646, ZNF732, ZNF770, ZNF777, ZNF792, ZNF804A, ZNRF1, ZP1, ZSCAN21, ZSWIM2
